Paper: PMC11953373
Source: Rummagene, which extracts columns of genes from supplementary tables. Genes are given as human symbols even where the study used another organism, and not in the table's order.

Column: 41598_2025_95211_MOESM3_ESM.docx-0-Gene_ID
Genes (50): CXCR4, ZCCHC18, S1PR5, CCDC184, TRIM46, RND1, CNGB3, YPEL4, HLX, ZNF20, C2orf15, PLEKHF1, RIMBP3, FRAT1, ZNF174, CA1, VSIG8, HAL, RENBP, SMTNL1, GNRHR, STARD5, TXNIP, ALK, BMF, NUAK2, IFT70B, FAM20A, CFAP45, TCAF2, SNAI3, SLC6A4, DMBX1, AMPH, TAFA1, TUBA3D, IFIT2, TSC22D3, CDK5R1, TTC22, HOMER2, SCGB2B2, SCRG1, LAT, S1PR4, ARMC3, ZNF285, ZNF823, TMEM204, SIRT4

Column: 41598_2025_95211_MOESM3_ESM.docx-0-Symbol
Genes (49): TAFA1, CFAP45, FRAT1, LAT, ZNF174, VSIG8, HOMER2, TSC22D3, TMEM204, SCGB2B2, HAL, C2orf15, TTC22, ALK, RND1, TRIM46, S1PR4, CNGB3, ZNF20, SIRT4, IFIT2, ZNF285, CCDC184, ARMC3, AMPH, ZNF823, STARD5, GNRHR, TCAF2, RIMBP3, DMBX1, TUBA3D, SNAI3, ZCCHC18, CXCR4, SLC6A4, RENBP, SCRG1, SMTNL1, YPEL4, CDK5R1, PLEKHF1, NUAK2, S1PR5, BMF, TXNIP, HLX, FAM20A, CA1
